Paper: PMC5546242
Gene lists read by software from the paper's tables and supplementary files (Rummagene). Names were converted to human gene symbols, whatever the organism studied; row order is not kept.

Column: nihms879773.nxml--Disease_Gene
Caption: human Mendelian diseases with matching mouse phenotypes was broad and included multiple biological systems (**Table 2**)  Examples of IMPC Disease Models Across Diverse Biological SystemsSCARF2LMNAMSX1PSPHGHRHRSLC52A2GP9KCNJ11COL6A2GOSR2RNF216BBS5
Genes (12): BBS5, COL6A2, GHRHR, GOSR2, GP9, KCNJ11, LMNA, MSX1, PSPH, RNF216, SCARF2, SLC52A2
